Paper: PMC12521215
Source: Rummagene, which extracts columns of genes from supplementary tables. Genes are given as human symbols even where the study used another organism, and not in the table's order.

Column: Table1.xlsx-Table_S1-gene_name
Genes (1307): LUM, NECTIN2, TNXB, GNPTG, NOTCH2, SVEP1, FCGRT, SPTB, PDIA4, YWHAZ, SPON2, TPP1, NEO1, GPNMB, CLC, ACTR3, GHR, GPC1, SLC44A2, TXNRD2, KIT, ROBO4, FGA, LYVE1, KRT77, CDH1, MAT2B, LAMA2, IL6R, FSTL1, H2BC21, TCN2, PSMA3, ABHD14A-ACY1, TYMP, MINPP1, AZGP1, ATP6AP1, MRC1, CRISP3, IGF2R, HAGH, NHERF1, C4BPB, PLXNA1, MAN2A2, ASGR2, BCHE, SPP1, CD14, EPS15, ALDH16A1, SOD2, COG5, ORM2, ITM2B, CFHR5, RNASE3, PRCP, C1QA, XRCC6, TGM3, SHBG, GP1BA, ITGAM, EGF, KRT16, LDHA, F13A1, SUMO3, PLCB3, GET3, FCGBP, GALE, OMD, TNNI1, ATP5F1A, ALB, GCLM, H1-3, ATF6B, EFTUD2, PFAS, PSMA4, GRAP2, PTK7, SPARCL1, CD46, C1QB, ACSL1, S100A7, RAB2B, FGFBP2, SORL1, EGFLAM, FCN2, ST6GAL1, OAF, CD5L, AHNAK, CD163, AARS1, GSR, SERPING1, CYCS, PSMA5, MPST, PTPRG, NTM, FUCA1, ALPL, NUCB1, ADH1B, C1QTNF5, GNS, PPIL1, MYL9, LAMA1, MYL6, PI16, GRN, CCT5, MRM2, AK1, YWHAB, PRG2, PAK2, REG3A, KRT78, FERMT3, COL12A1, EIF4G3, FTO, CPA1, UROD, ADGRF5, GOT1, GGH, IDH1, CKMT1A, SH3BGRL3, XPO7, YOD1, UGP2, KRT33B, IL33R, HMCN1, PEPD, EXT2, HSPB1, PEBP4, SF3A1, HDGF, SPINT1, MIPEP, CAB39, LYZ, NAGPA, C9, KLK10, COL5A2, INHBE, OLFML1, MMP3, TP53I3, DCPS, SBSN, PTPRJ, PDGFB, COL14A1, FCN1, SUSD2, FSCN1, SERPINB5, LCP1, ANO9, AEBP1, CAMP, MMP19, PON3, ADH7, PRDX6, MYL3, FGL2, SERPINF2, CFHR2, APOBR, AGRN, LDHB, TFF1, EIF3A, S100A6, MAT2A, GMPR, ISLR, VLDLR, ERAP1, PLXNB2, PSAP, HEG1, PCBP1, SKAP2, PER1, HPD, ITIH1, NUCLEOLIN, SERPINB12, IGFALS, CTRC, HMCN2, EHD3, F8, HPRT1, ADAMTSL4, ANTXR2, ENO1, HRNR, ACTN2, CA1, MIF, RNASE4, VTN, SPINK1, CTTN, GDA, PTPRC, ADGRG2, RETN, ACE, MYH7, COPS4, NUDC, LAMP1, CPD, C8G, MANSC1, APOD, FGFR1, ROBO1, CNTN1, TBC1D2, HSPA5, MCCC2, C1orf56, APOB, FCRL5, ISOC1, DIAPH1, DYNC1H1, FAM20A, DEFB1, BTD, SEMA6D, TF, CLIC1, TGFB1, AKR1B1, F7, ALDOA, ADH4, FAP, ADA, FBLN1, C3, FCN3, FGB, HYOU1, HNRNPF, TM9SF3, ITGA1, CTSL, RAC1, EPHA4, ORM1, CCL16, GRHPR, LTBP1, PSMB9, SERPINA10, ARFIP1, PF4, CFL1, HLA-B, APMAP, F13B, HLA-A, POMGNT1, ALCAM, AZU1, PRR4, NRXN3, C8A, DPP4, SLC4A1, ANXA7, CNTN4, TIMP2, AP1B1, THBS1, PM20D1, TPSD1, TREML1, HLA-DRB1, COMP, CFH, MXRA5, GSTO1, PTGDS, MEGF10, IGFBP5, CTSZ, S100A16, LZIC, MYBPC2, PYGL, NELL2, CLU, ANO10, RPL12, CNTFR, PFN1, FLNC, PGLS, HBD, SERPIND1, C4BPA, ASS1, MAN1C1, IL18BP, CRYZ, VIM, FLNA, SOD3, VCP, AXL, KIAA1958, CRYAB, COL15A1, LY6G6D, PRKCSH, PRDX1, FABP4, NBEAL1, NUTF2, ENSA, KRT80, C4B_2, MYH9, GP6, PGLYRP2, LRRN1, GNB4, KLKB1, CDHR2, APOF, SERPINB4, APOC1, EPB41L3, CSPG4, CCDC80, PKLR, CCS, SRC, KPLCE, F9, RPSA, PTPA, LAMP2, PLXDC1, MB, MADCAM1, APEH, NASP, EPHX2, KRT1, IL16, YTHDC2, CLTB, ITFG1, SERPINC1, FASN, LGSN, STOM, LMNA, PAMR1, S100A9, ACAN, CDSN, PDIA3, SERPINA7, APLP2, SPP2, CORO1C, LRRFIP2, CILP, NFASC, CLINT1, SCGB3A2, PATL1, FXYD2, PZP, DSC1, ACHE, F11R, PKM, KRT32, RNH1, SIGLEC5, GLIPR2, RAB1A, PLXNB1, RTN4RL2, ADIPOQ, HTRA1, ST3GAL6, ADAMTS13, CR1, CD59, COLGALT1, TUBB1, CBLN4, FYB1, TNNT1, TXNRD1, PLRG1, BCAM, GALNT5, COCH, QPCT, FLG, B3GNT8, CALU, LTA4H, GOLM1, RSU1, F2, MEP1A, ARHGEF7, CLCC1, FABP3, RCN1, HP, AGA, PLG, GRB2, VIT, SAA2-SAA4, ADAMDEC1, MET, ANK1, ADAMTS8, APOA1, KRT35, COX7C, EZR, SERPINA5, TOP1, WDR1, SUN3, IGFBP1, AOC3, UBQLN1, GKN1, CALD1, H6PD, BPGM, ALDOB, CDH13, FLRT3, CHL1, ILF3, PHF8, NRP1, LNPEP, C1RL, SRGN, HBQ1, HLA-DQA1, EFEMP2, OLFM2, COLEC10, USP14, KRT6A, DSC2, SLC6A15, KRT7, PIP4K2C, GDI2, COL3A1, THBS3, PTPRZ1, GOLGB1, ADAMTSL2, APOC3, NIBAN2, C7, ST14, CD93, TALDO1, CDH11, MTARC2, GGT1, CCL14, CPB1, PKHD1L1, CEACAM1, SERPINA4, SLC3A2, CDK5RAP2, GPX3, SIAE, CFHR4, FGL1, TUBA4A, GALNT2, SPINK5, RNF213, COTL1, KCTD12, MASP2, PMEL, PTPRM, CPN1, SOD1, CD44, MASP1, AP2B1, APP, STIP1, GALNT10, DSP, NOMO2, IGFBP4, IL6ST, CA6, LAMC1, ACLY, PGD, SERBP1, F5, PTGFRN, SLPI, PI3, LTBP2, MBL2, UBA1, THOP1, CLEC3B, PSMB7, CTBS, ANXA1, ICOSLG, ITGA2B, CAPNS1, RBP4, PCK2, CSF1, LIPC, ARMC5, TPM4, PDCD6, DKK3, ACTN4, CCN2, LAMA5, VCAM1, ACTA1, SFTPB, CD55, NPC2, TGFBI, GAPDH, ELOB, DLD, ARHGAP4, EEA1, PLEK, CCL15, CAP1, HEXB, DSTN, ECM1, SERPINA3, DMKN, TXN, ARPC1B, P4HB, ADH5, HSPA1B, CALM1, JUP, DBI, PTPRB, C4A, VCL, PLEC, PGM1, RPS3, ADK, GPT, ITGA11, ANGPTL6, FCGR2C, LSR, PAPOLA, PAPLN, SPTBN4, DCD, HLA-DPA1, NEXN, HPR, KRT9, MFGE8, FAM3C, SEMA4D, RDX, VNN1, SIRPA, CD209, NME1, PECAM1, MMRN1, ACTR2, TIMP1, SSC5D, MMRN2, PROZ, KIAA0319L, SMPDL3A, CCT4, CD276, AKAP13, CYFIP2, APOH, NAGLU, ENG, ANXA2, HGFAC, UBE2L3, QSOX2, ITGA5, RAD23B, FUCA2, HADHA, ARPC4, ERAP2, KRT10, CA3, PPBP, CPPED1, APOC4, CACHD1, MAPK14, CFHR1, LPL, HLA-C, TPM3, PNP, CST3, GIT1, PTPRK, APOA2, SLC25A4, CACNA2D1, ARMH4, LILRA2, POSTN, FCGR3A, XPNPEP2, DPT, GSN, ABI3BP, APOL1, MRC2, ATF6, ALDH1A1, DBH, SSB, EGFR, C1S, KIF5A, INHBC, VSIG4, CTSH, MACROH2A1, CAVIN2, BPNT2, CLCA1, RAB7A, PGA4, FAH, CROCC, B3GNT7, CLTC, ABHD14B, ITGB3, NCAM2, CALML5, VCAN, NCAN, MSN, C1QC, MYH1, CP, MERTK, DMTN, CTSA, EPX, APOM, GRM7, GP5, CR2, MGAM, C2, FOLR2, PDGFA, ADH1C, SERPINA11, EXTL2, MXRA8, TTN, PARK7, PEAR1, CLSTN1, CADM1, RAD23A, ARSA, YIPF3, SKP1, MSR1, APLP1, MNDA, NEGR1, SCARA5, HAPLN1, ENPP2, PLD4, LCAT, CTHRC1, NCAM1, CAPN2, MYOM2, RNASE1, DSG2, GCG, SHMT1, SERPINA1, AKR1A1, SDK1, PGAM1, ITIH3, HRG, MANBA, TLN1, CAPRIN1, LILRB5, PTGES3, VAT1, KRT6C, ATIC, STXBP5, BMP1, CFD, HPSE, CAPZA1, TRHDE, ICAM1, AGT, IL1RAP, TNN, NRP2, TEK, PROS1, GBE1, KRT85, CNN2, PCYOX1, ST6GALNAC1, ZW10, PLEKHO2, FKBP1A, LY75, L1CAM, OSMR, RALA, CAPG, PVR, CTSB, PRF1, ATRN, CFI, HBA1, LPA, FETUB, ADAM17, RECK, PSMA6, LSAMP, NOTCH1, CCL5, CBR1, ANXA6, GDF15, TNC, GCA, PPP3CA, MYL2, ITIH4, PLS3, UGGT1, CD109, TNR, CALR, KRT5, CHAD, IGFBP6, MGAT5, ITIH2, MCAM, LRRC15, SH3BGRL, S100P, PSMB8, TPI1, ITGA2, PSMB2, SEMA4B, IGLL5, PIGR, MAN2B1, COL6A3, CSF1R, BHMT, PKP1, LAMB2, F10, C1QTNF9, FAM20C, WAS, UBXN8, PSMA7, LYPD3, FABP1, NAGA, GDI1, C6, NPNT, ATP2A2, AMPD2, APOE, CHGA, EFNB2, IGFBP7, QSOX1, FAT1, CZIB, COL1A1, ECI1, LCN2, ITLN1, ADH6, SNCA, GC, GXYLT1, ATP1B1, TKFC, C5, ADA2, DNAJC3, MMP8, KNG1, B4GALT1, ABAT, PNLIP, CKM, CST6, JCHAIN, PCDH12, CDH5, CTSD, EXT1, CD248, PXDN, ITGA9, PRDX3, CPQ, RPS27A, GLCE, NDST1, RNASE2, FBLN7, VAPA, PLA2G7, OLFML3, PFDN6, PARVB, TREH, CPB2, SERPINI1, CRIP1, FLT4, ILK, MPIG6B, PPIC, STAB1, CDH2, ICAM2, IQGAP1, COL6A2, LMAN2, RAP1B, TKT, DDB1, HABP2, DPEP2, MDH1, KRT17, GCLC, RPIA, RAB10, PPIA, DAG1, LXN, RAB27B, COLEC11, CFP, TTR, MAN2A1, GOT2, ST3GAL1, DSG1, MANF, LILRA3, SELP, MYL1, GMFG, CETP, SORD, EPHB4, PLBD2, DPYSL2, GGT7, ADAMTSL1, SERPINA6, S100A8, CILP2, CDH17, AMBP, PDGFRB, RELN, LGALS7, ANPEP, CTSC, HPX, BPIFB1, TAGLN, MMP1, RPS16, S100A12, CAPZB, SPON1, GPI, AHSG, ANGPTL3, OSCAR, YWHAE, PLXNA2, PTPN6, MMP9, ACO2, TPM1, LTF, NME3, KRT2, RNASET2, C1R, CPVL, GM2A, AHCYL1, SELENBP1, COL18A1, YWHAQ, ABCB6, KITLG, TUBB, ENO3, LAMA3, EIF5A, GSS, ADGRL4, LAMB1, MYH2, ASL, CD36, NID2, LGALS3, FGFR4, ATP1A1, VEGFC, ALAD, SHH, SEZ6L2, PGM2, ZG16, CRHBP, S100A4, LRFN1, ATP5F1B, PRTN3, CFHR3, PON1, OLFML2A, KPRP, BLMH, TG, LBP, F12, OGN, FLG2, PCSK9, CCDC33, BGN, PROCR, GNPDA1, NAPRT, IGF2, REG1A, H2AC20, A2M, IGF1, HMGB1, GPLD1, ENDOD1, CANT1, ACAA2, SELL, LASP1, CPN2, IGDCC4, PIK3IP1, ACP2, LY6D, RAB5C, MAP3K21, LMAN1, GALNS, CES1, STC2, SAA1, TFPI, ACTBL2, VASP, SUMF2, CD226, APOA4, SRP72, DNPEP, COL5A1, ITGB1, HSP90AB1, ROBO2, RPS2, AGL, GPX1, GGCT, NAPSA, CAST, ESAM, SELE, ITGA7, FAT4, IL1R2, ENPEP, BST1, HAPLN3, TRIM22, ERP44, WBP2, CNDP1, LGALS3BP, SERPINE1, PLA2G15, TSKU, ATP2A1, AHSP, CDC5L, ASAH1, PSMA1, CSRP1, MEGF8, PLXND1, CDON, GALNT7, FBLN5, MAN1A1, CNTN3, MYH6, NRCAM, VWF, PRG4, KDR, GANAB, C8B, GUSB, PRSS2, CAPZA2, CTSS, CD34, MRPS17, TIE1, PODXL, FBLN2, CORO1A, TUBA3C, APCS, SIRPB1, LGALS1, HSPA4, CA2, PLXDC2, RARRES2, LORICRIN, CPE, NAXD, VASN, PAM, HSPG2, ART3, THBS4, NOTCH3, KLLN, GP9, CORO1B, EFEMP1, TBCB, XPNPEP1, PGK1, ACTN1, RNPEP, ARPC2, PABPC1, ME1, PCDH1, CTSG, SEMA7A, HBG2, FURIN, LRP1, PDLIM1, MTPN, KRT83, PRDX2, FHL1, RBBP7, UBE2V2, PRDX5, ELANE, PTPRF, GLO1, ACTB, ZYX, ITGA6, EEF1A1, HSPA8, RAN, H4C1, FABP5, PADI1, NECTIN3, CASP14, MYOC, CEMIP, MAMDC2, HAL, HSP90AA1, TXNDC17, CCL18, ADGRG6, BLVRB, ITGB2, AMY2A, DEFA3, SEMA3F, COL6A1, FBN1, PGLYRP1, PPIB, TNFAIP6, SLC38A10, GARS1, MPO, B3GNT2, ITGAV, GLG1, ARPC3, RPL18, RSRC2, RAB14, B2M, LTBP4, UMOD, STAB2, GART, ITIH5, SNED1, PGRMC1, OLFM1, PSMB5, MAN2B2, FMOD, TOM1L2, TCN1, SCG3, LECT2, KRT14, CRTAC1, ICAM3, SPTA1, F11, VPS13D, CNOT3, EMILIN2, COL1A2, PCOLCE, AHCY, CAPN1, SERPINB1, ATP1B3, PEBP1, B4GAT1, NECTIN1, TGOLN2, MST1, CAT, PLTP, MGAT1, KRT86, EMCN, SELENOP, FN1, SRI, TMSB4X, LDLR, VSIG8, CRP, CANX, H3-3A, ARPC5, AHSA1, ANG, AFM, NID1, ENPP1, CPM, SMC1A, LRG1, CCT3, PSMB1, DES, GLUD1, HBB, GH2, EEF2, DPM3, PTPRS, PDCD6IP, TMEM132C, IGFBP2, ITGAL, DDT, A1BG, INPP5D, PRKDC, LAP3, PRNP, CPS1, FGG, DCBLD2, RAB11B, PAH, ST13, TFRC, OIT3, NICOL1, SERPINF1, CTSF, HSP90B1, ANXA4, MMP2, PLOD1, ADSS2, SPARC, ASPN, SET, PCDH18, EEF1G, TAGLN2, TXNDC5, NIF3L1, SFTPA1, CLEC11A, IGFBP3, DCN, PROC, CRISPLD2, ARHGDIB, ADGRE5

Column: Table4.xlsx-DZ_GX_NX_MIX_diff-gene_name
Genes (67): RBP4, LMAN2, ANXA4, ADAMTSL2, S100A9, IGFBP7, VCAM1, CEMIP, F11, F10, TTR, ENPP1, HEXB, HABP2, NAGA, PLRG1, BST1, AHSA1, LYVE1, FBLN1, PLXNB1, ANPEP, SPARC, GCLM, RDX, APCS, CDHR2, CFHR1, FUCA2, VCP, CNTN4, TNNI1, PFAS, ADAMDEC1, GSR, PRDX5, SERPIND1, VAPA, TYMP, CNDP1, DPP4, OLFM1, CP, IL18BP, PADI1, C4BPB, SEMA4B, PIP4K2C, COL6A3, PIK3IP1, ITGA6, C4BPA, RARRES2, INPP5D, ATP2A1, F9, LCAT, ITIH1, ORM2, ORM1, CD44, GLCE, CD93, F2, THBS1, GARS1, FCGBP

Column: Table5.xlsx-lasso_select-Intercept
Genes (59): ENPP2, FBLN1, PLXNB2, MAP3K21, TGFB1, CCDC80, COL5A1, GOLM1, ARFIP1, GPLD1, STC2, MGAT1, FAP, EFEMP1, FN1, CFHR5, C7, ATF6B, NASP, TNFAIP6, EXTL2, EFTUD2, CCN2, GHR, COL15A1, FAH, APOF, LAMP2, ENPEP, LAMA5, CTSZ, ATP1B1, PRG4, ISLR, MNDA, ECI1, CSF1, CRISP3, MYOM2, MERTK, CYCS, PDGFRB, AGA, APOE, FOLR2, PAMR1, CTSD, TNNT1, PI3, PXDN, ASL, CEACAM1, MRC1, GOT2, C6, GOT1, ACP2, HAGH, NECTIN3
